Source: Rummagene, which extracts columns of genes from supplementary tables. Genes are given as human symbols even where the study used another organism, and not in the table's order.

Genes (1170): ZNF550, PPP1R13B, THAP8, ABHD6, SLC25A1, PDSS2, CCNB1, BCL6, TMEM268, IPO13, SENP8, FBXO41, ZNF354C, H2AC20, ARHGEF19, MAST4, ACTA2, ZFPM1, ADO, CIMAP1B, RTN4IP1, MATK, ARHGEF35, LIME1, DLGAP4, JUNB, TRABD, P3H4, PDP2, DHCR24, NR5A2, CFAP61, FERMT3, YBX3, S100B, BIN1, PSMA8, DIXDC1, SLC38A5, NUMBL, ZKSCAN3, PKIA, ROR2, NDFIP2, SLC67A1, SKA2, CYB5D1, SPECC1, KHDC1, PRKAR1B, HSBP1L1, TRIM62, ZNF181, SLC25A45, UBXN10, SNAI3, GTSF1, ELL, LRP11, PARP10, KLF13, LTB4R, OPRM1, HNRNPLL, PLB1, CDAN1, SIVA1, CREG1, PUS10, GEMIN5, LY86, TCFL5, ZFY, POLR2J3, STXBP6, PPAN, SLC35F1, PNPLA4, LRRC14, PLEC, ARFGAP1, GLB1L3, ZNF20, DNAL4, GCNT4, BHLHE40, CCDC85B, CXorf65, GPX7, GCNA, PTPRN2, CYP4F22, RAI1, TAFA2, IRS2, NCKAP5L, TNFAIP1, GLI4, DSEL, RDH10, ZNF571, BBLN, ZNF763, ZNF528, ZNF615, LSM7, METTL25B, UQCC3, TEDC1, ZBTB26, EIF1AY, MSC, CHI3L2, DNAJC4, PIGO, ZFYVE21, PEX6, ZNF341, PDE4A, AKR1C3, NLRP2, TMEM120A, REXO1, CD7, PBX2, H2AC11, CPQ, LST1, NOMO1, MAF1, APOBEC3D, DUSP8, CCSAP, PPP1R3D, SFXN2, RNF166, ALAD, FAAP24, MRPL54, SBNO2, SLC39A13, KLRF1, HAGHL, ZNF80, LINGO2, RAB35, H1-4, SETMAR, ZC4H2, CENPM, FBXL13, XRCC3, MRPL23, DFFB, CDCA7, ISG15, TNFRSF18, SPNS1, SLCO4C1, CISH, SRGAP2B, VSIG1, AP2S1, CHODL, AUTS2, LAG3, POFUT2, COQ8A, PRR7, MYL6B, H4C16, TMTC2, PRMT6, EPN2, CORO1B, QSOX2, HEATR9, LAT2, OGFOD3, MKI67, TTC38, AKAP1, TMEM191B, PRKN, MBD6, ZNF582, PELP1, UTS2, NBPF1, CREB3L4, TBC1D10B, HDGFL3, TEC, ALDH16A1, UBXN6, C21orf58, NCF1, SLC26A11, BOLA2, PALLD, TRAF3IP2, RAD51D, CTNND1, LMNA, HSD17B8, STMN1, NUP155, ZFTRAF1, ARHGAP27, USP9Y, TRIB3, EFHC2, NUAK1, NDUFV1, DDX28, SPART, NT5E, TUBG2, SPSB2, MYPOP, SLC39A4, TRIM34, MIIP, RTP4, XCL1, PHB1, DDRGK1, ZNF549, UBXN11, KCNMB3, ABCG1, FBXO46, EFNB1, TSC2, CDV3, CTBP1, NMNAT1, QPRT, CTU1, TMT1A, TESC, FEM1A, MON1A, SMN2, APOOL, MARCKSL1, SHOX2, ITGAX, SIRT3, TYW2, ELAPOR2, SLC35D2, IMPACT, MRPL12, ANKRD9, CRPPA, LDOC1, TBC1D31, NSMF, UBALD1, POLR2J, ALCAM, DDX54, DBP, FCGR3B, MUS81, RGL2, MIF, POLE2, ZNF234, CRYL1, GRINA, TRIOBP, RAB3D, H2BC5, ARRB1, LTBP3, TIPE1, SCOC, CCL4L2, C1orf35, DGKQ, ZNF343, SGSH, ZNF783, RNASEL, LIMD2, GUK1, TAP1, EIF4EBP3, PRDM5, PER3, CDK5, PELI2, LRCH4, MED16, DENND6B, AGPAT2, SGSM2, ATP8B4, PLEKHG1, DEMA1, CBX4, PPP1R9B, MTSS1, PTGDS, RABAC1, CYSLTR1, AIP, H2AC21, ANKRD33B, ZNF48, EIF3G, MAD1L1, TAF6L, WDR18, TTN, PDLIM1, RFLNB, NEXN, KLRC3, KATNB1, GBP1, PPIL1, NUMA1, SIDT2, IGFLR1, KCTD17, ARHGAP11A, HYPK, EEIG1, S100A9, CCDC159, THG1L, TNFRSF10A, PPP1R14C, CMPK2, PPP2R3B, PLD6, TMEM238, GIMAP7, PRSS23, PIGV, CFH, LY96, ADGRL1, IMPG2, NUGGC, AKAP19, TLR6, TPRA1, SERPINA1, UNC119B, VNN2, STAT1, ATP5F1D, CALHM2, CCDC30, TYK2, ARMCX5, PUS1, S100A8, SPATA2, GDI1, PLS1, LPCAT4, ARGLU1, ZNF691, ZNF683, SEPTIN1, LTC4S, XPNPEP2, HSPA14, PUS3, FADD, SCAND1, ENTPD1, PAIP2B, MTHFD1L, ZFP30, TMEM259, CDC23, MYOM2, PSMD10, CD14, ERAP2, PIM1, ZNF551, CCDC85C, SFT2D1, EMC1, STK11, BSG, AQP3, FBRS, POLR3G, GOLIM4, SMUG1, AFAP1, BAK1, HIC2, PLAAT2, FAAH2, NINJ1, IFIT2, TMEM204, RSPH3, PLP2, AGBL5, TMEM63C, CRYBG3, SIGIRR, CX3CR1, NOC4L, TMEM255A, GIT1, ADAMTS10, LAIR1, KIF16B, RCAN3, MBOAT7, SEPTIN4, PICK1, TMEM79, ADCK1, CXCR6, RAVER2, BANK1, ENDOG, GLCE, MPZL3, SIGLEC6, ZFP37, TECR, FCER1G, TMEM160, CCL18, COPE, WDR89, CLCN5, SLC39A3, KBTBD6, ABLIM2, HERC5, NEK6, FBXW5, HOXB2, A1BG, IFIT3, ZBTB45, GRAMD2B, NDUFS7, TENM1, ZNF79, CTSB, NSG1, RWDD2B, DOCK7, TBC1D8, KIAA0930, PTDSS2, CYB5A, CAPN12, AFG1L, INSL6, MZT2A, TP63, R3HCC1, PARP3, PYROXD2, LAIR2, CHMP1A, CDKN2B, MZB1, IL15, RAP2A, TRIO, BACH2, CACNB3, LRTOMT, CHTF8, DPM3, ZNF799, POLR2E, ZFP57, TCEAL3, VMAC, AJM1, CPT1B, NAPRT, NR1D1, MUSTN1, ICA1, ARHGAP8, CTH, STK32C, RPS4Y1, RRAS2, FGR, POLR2I, GALK1, SH3PXD2A, IER5L, TJP3, KMT2B, CCDC122, ZNF496, GPR160, CENPE, TMEM102, PTGR2, NCKAP1, C11orf65, H4C8, H1-10, CLIC3, POU2F2, ATP1B1, CAPS, ZNF587B, MCM8, INTS1, ASRGL1, HMG20B, SIPA1, METTL13, ZNF597, PPP1R3F, B4GALT6, LMTK3, TNFRSF4, TMUB1, TK2, H3C11, MCRIP2, CAGE1, GINS4, MYG1, SLC6A16, DEPTOR, CHPF, JOSD2, CLDND2, APEX2, NCR1, GFUS, NBPF20, ZNF573, MROH8, HBB, SLC26A6, MZT2B, ALKBH7, TMEM8B, ZNF222, DDA1, CD83, ACP5, SLC37A4, ZC3H12A, LPAR3, KIR3DL2, RBPMS2, PATJ, H2BC12, PYGM, ZNRF1, TCERG1L, TCEAL8, LANCL3, ACKR3, ZNF829, CCL3L1, GHDC, HS6ST1, MED31, METRN, KIF19, ZNF653, ADGRG1, PFAS, ZNF396, DLEC1, CHKA, CYSTM1, ZSWIM5, SWAP70, MECR, FAAP20, CNNM2, ARHGAP21, NCR3, DHRS3, ZNF260, ANTKMT, SLC39A14, SS18L1, DDX56, SLC44A1, HDAC10, ARL13B, CTSK, HCST, ZBTB22, CEBPA, EDARADD, DGAT1, RAB27B, METTL6, PFKP, AOAH, STPG1, ASNSD1, CYBA, TMEM60, CEP41, CPTP, THRA, CRIP2, GGA1, TDRD15, SCN5A, TGFBR3L, AGAP4, CXCR2, IER3, PHPT1, MTERF3, ERF, NAALADL1, DPM2, NELL2, KANK3, MAP3K11, TMEM187, ORAI2, FADS2, KRABD2, ERRFI1, TRAFD1, FOXD1, CHN1, DOLPP1, GATD3, ZNF696, AIFM2, PGLS, STK36, MAPT, SLC10A3, MLF1, C11orf98, NUDT14, MOCS3, CAPG, H3C6, FIRRM, PAQR8, COPZ2, ALPK2, SMIM8, LIG4, CCDC50, MAD2L2, HOXB7, ARRDC1, RASGRF2, ACVR1B, ENDOV, EVI5L, TLNRD1, MACROD1, DIP2A, TCTN2, BPGM, GPS1, DNAH10, IL32, HDAC5, MDGA1, STK33, ABHD17A, TCF7, RPAP1, HLA-DQA2, BAG3, TMSB15B, IL7, GGT7, ZNF674, ARL6IP4, ATP1A3, FADS1, IFITM3, IL20RB, SCN11A, RRAGD, ZFP69B, UTY, CCDC200, C13orf46, PILRB, FUOM, ABCA10, RPL18A, PROSER3, GDF11, SEPTIN8, CCDC144A, C1orf21, FMO5, ATAT1, TXK, SLC27A5, KYAT1, TMEM150A, PLEKHB1, HNRNPA1L2, ESYT2, LRRC61, LBHD1, RAD52, ZNF585B, H3C12, ZNF777, CCNF, HDAC11, AACS, ZNF487, CHMP6, IPO4, ZNF483, ARHGDIA, SMIM30, TFCP2L1, NUDT8, TCTN1, UBASH3B, STYK1, TSPAN14, AMDHD2, ZNF780B, PECR, ZNF805, CCDC124, EMP3, SLC35A2, FDFT1, MT2A, FBXL18, NME3, REX1BD, MCM5, SYNPO2, HOPX, SLC33A2, RPL28, RETSAT, TM4SF19, ARL10, XKR8, HHEX, ARMC9, MTERF1, MCOLN1, FURIN, NFILZ, EML3, CLSTN3, FHIT, MOB3C, UCK1, ADAP1, CCDC57, ACCS, GBP4, ROPN1L, LETM2, MPG, ARSD, MPP1, NARS2, DYNC2LI1, MAP1LC3A, ASNS, HSF5, EPB41L4A, PIAS4, TBX19, CC2D2A, LYZ, NR3C2, SYNM, TMEM68, FCGR3A, H2BC21, RYR2, SLC1A5, METTL26, INCENP, NICOL1, PRKAR2B, SLC25A20, PDE6B, CSGALNACT1, NCF4, TFR2, TUBE1, CCDC61, ADCK5, UBL4A, DNHD1, PAFAH1B3, CDKN3, WHRN, GARNL3, FRMD4B, B4GAT1, KLRC4, PRRG2, PPP1CA, ZNF526, PAOX, MINDY1, TMEM86B, GPR27, CD82, MRPL28, TOMM40, GOLGA7B, ITGA6, C12orf57, RBM38, NLGN4Y, DNA2, NECTIN3, PTMS, FEZ1, SNX11, COQ8B, ZBTB7A, ENPP5, SLC25A35, KCTD15, PACRGL, TMEM191C, GML, RADX, TP53INP2, FHL1, SPSB3, ITGA1, TBC1D16, DNASE1L1, SMAD1, ZNF316, TEX9, PLXND1, SLX9, SLC16A4, LHX1, TRAPPC5, TMLHE, C1S, CD38, BTG2, MIX23, CHST10, LIPC, FBRSL1, CHMP7, PHRF1, FASLG, ATN1, TPGS1, SLC75A1, POLR2M, GYS1, AGAP9, RIMKLB, CLSPN, ASL, LDLR, RNF126, SLC25A43, ALKBH6, ACP2, GPR150, SLC4A4, CHCHD4, CCL4, PCNX4, FCRL3, FAM227B, GFOD2, PECAM1, C17orf75, CFD, LONRF1, SLC13A3, H1-1, SCRN2, CDCA7L, BMERB1, AQP11, HBA2, YBEY, LTBP4, ITPRIPL1, CIAO3, BCDIN3D, TMEM164, TMEM115, SCRN3, PROCR, AIF1, LRRC69, MSH5, HOXA10, KNL1, GPR55, ALAS1, NT5C, GTPBP6, ARL2, CENPO, GDPGP1, DNAJB2, SLC22A5, GOLGA8R, FAM161B, DAPK2, BLVRA, THAP7, ZDHHC11B, ATP6V1G2, AP4B1, CLU, ZNF692, KDM5D, DHFR2, MTLN, TRIM21, SATB2, SPON2, TMEM234, LPAR5, TMEM254, RPUSD1, GPHN, SLC35G1, PNMA1, SNX19, BCL7A, RAMP1, KYNU, NRIP1, PLAGL1, ZNHIT2, RACGAP1, NEB, NTHL1, FGFBP3, PLBD2, FRAT1, FUT7, UAP1, HBA1, DDX3Y, SPHK2, ABCA2, ZNF414, EPSTI1, CDKN2C, NDUFB7, EBLN2, TEX30, RPL18, ST3GAL4, FAM50B, DVL2, CD160, ZSCAN12, SLC16A3, TUBG1, JSRP1, ZSCAN5A, C16orf95, BBS4, C2CD4D, UBAP1L, AASS, SLC35E2B, DRAXIN, FGF9, FXYD7, PLEK, RGS17, TMEM186, CLUH, LRWD1, RARG, RGS18, CYP2U1, ZNF879, CCDC102B, NDUFA11, ZBTB18, ELAPOR1, ANKRD54, KIAA1671, CD68, CIB1, ZNF296, ASPSCR1, LGALS3, PAFAH2, TP53I13, GPX4, TTYH2, OLFM2, BORA, SETD6, TRMT10A, ZNF671, TNFRSF9, ZBTB7B, KIF11, EIF3B, ZSWIM3, EFHD2, TMEM161A, FAR2, DYRK1B, USP53, FCN1, CSRNP2, TSEN34, INTS7, PPM1L, BAD, SCN8A, IRGM, IFITM1, ZC2HC1A, ULBP3, MANEA, ZKSCAN7, METAP1D, ST6GALNAC6, NINL, PLA2G4B, RUNX2, ALDH1B1, SRM, CACNB1, CCDC9, PLSCR3, CD101, BPNT1, SWSAP1, PSEN2, BCO2, ALG10B, TIPE2, VSTM2B, ZFYVE9, F8A3, HDGFL2, IGFBP7, MIB2, TESPA1, CCL28, ATP13A1, CLASRP, PDZD2, LXN, MAP7D2, PCOLCE, EDDM13, GCHFR, LGR6, MAP2K2, SYCE1L, KBTBD8, KBTBD11, GM2A, GZMK, GLIPR1L2, BRF1, TUT1, MS4A1, RPUSD2, NTNG2, CXCR1, MAP3K8, SIPA1L3, ARHGAP32, EVA1B, GALNT6, SAMD10, C1GALT1C1, GABARAPL1, ATP23, IFIT1, CSNK1G2, DNAJC17, ADARB1, SPATC1L, NECAB3, MTMR8, PCYOX1, POLI, PEMT, LTB, SUV39H2, MAP1S, USP19, DDX43, ORAI3, ANO10, MFAP3, TMOD1, C14orf119, H2BC18, RGPD8, FKBP8, C8orf88, MRPL4, SGCD, SPDL1, TBC1D17, KIFC3, EPHA4, ZNF568, EYS, TCAF2, MICOS13, EXT1, TMEM229B, PLAUR, MICA, YIF1B, DUS3L, ZNF77, TRPA1, PNPLA6, NINJ2, CTSH, ZNF486, MISP3, ADAMTS1, ZNF473, KLHL3, APBB1, TIMM21, NEIL3, TSSC4, SPNS3, AAMDC, MAP3K7CL, HS1BP3, DUSP4, C12orf42, PRSS21, ANKRD42, DGKZ, SUV39H1, ZNF714, VANGL1
Column: trd-2026-0085-Supplementary-Table-S1.xlsx-Memory_CD4_cytotoxic_T_cells-gene

Genes (539): RNF166, ZNF154, FKBP5, EXO5, CTU1, AIF1, GSDMA, SMAD1, CCDC157, HCST, CLIC3, RILP, PWWP2B, CIC, H1-10, S100A8, LSM7, AP2S1, ISG15, LY6E, SLC4A10, MCRIP1, MCOLN2, FKBP8, PLAAT2, YBEY, RNASE6, FMN1, AGPAT2, PLEC, PSTPIP1, PPP1R14B, ZNF48, SLX9, MAP2K2, TOP1MT, SLC39A3, HAGHL, NCAPH, HAVCR1, CAPG, IQCN, ULK1, POLRMT, TSPAN4, ZGPAT, TMEM250, AJM1, MTLN, ATP13A1, CBX4, ZSCAN18, PPFIBP2, ATP8A2, CHSY3, EML5, TELO2, SLC16A11, KANK3, MSS51, CDK5, DRAXIN, MAP2K7, SPNS3, TPGS1, PPP1CA, POLD2, ZNF618, NUAK1, C1orf35, GCHFR, PRKN, PPP2R5B, KRT73, PIAS4, PRMT1, MTHFD1L, ITGA6, PPP2R3B, CCDC152, ATL1, MCRIP2, PAK6, MSTO1, GAB1, GZMM, NDUFS7, CFAP61, MRPL28, FBXW5, POLE2, RORB, NT5C3B, PHB1, LRRC1, SLC1A4, TOX2, ZNHIT2, KRT81, TJP2, PIDD1, CYBA, JAML, MPST, PKN1, DDX47, FAAP20, EEIG1, MT1E, PARP10, C1QTNF3, PCDHGA10, MESP1, SPTSSB, TMEM161A, SORBS2, DDA1, TMTC2, GRIK4, MAP1LC3A, SLC27A1, HOXC5, TNFSF8, RALGPS2, PDCD1LG2, C19orf38, IGSF8, H2BC5, CST3, ZNF296, DOCK7, EYS, ATAD3A, HLA-DQA2, HBB, H2AC20, NOC4L, FERMT3, DENND2B, RMI1, SIVA1, BOK, DPP7, CXXC4, CCDC61, TSPYL5, BEX2, XPNPEP2, ABHD8, TGFA, TSSC4, ABHD17A, PPP1R9B, C12orf57, MYL11, MRPL12, DPM3, CORO1B, SYCE1L, TTLL11, ALKBH7, TAF6L, NBPF15, GTF2H4, GFUS, TCEAL3, PLXDC2, BBLN, CD3G, PERP, C12orf42, DPM2, RBM38, ARFRP1, EFNA5, ABCA2, SGSH, RABAC1, IL12RB2, A1BG, NAPRT, RPUSD1, TRPC3, ACADS, TCF7, SIGIRR, NCF1, CLCF1, SLC26A3, OGFOD3, SLC25A1, RIPOR1, PGLS, IFNLR1, SBNO2, MOK, POLR2I, POLR2J, MRPS34, ACAP3, DGKZ, TNFRSF18, GRK3, YIF1B, RPL18A, PKD1, IGFLR1, MZT2B, FCGR3B, CD7, HBA2, CLEC11A, TRAPPC5, RENBP, RAI14, TMEM238, CA11, PMAIP1, JOSD2, SERPINE2, EMP3, PHPT1, JUNB, ZNF512B, SYT5, SPATC1L, PDZD4, IER5L, MYG1, HERC5, PRR7, UNC119B, TTYH2, H2BC18, BSG, DDX43, BAD, PTMS, ZFYVE9, CCL4L2, FHIT, AMOTL1, ZFHX3, UNC93B1, TP53I13, NT5C, ACTL10, TIAM1, LONP1, EXD2, CPTP, AK5, MICOS13, EML3, FCN1, ARSA, PLCH2, LDLRAP1, MAP3K7CL, C1orf141, CARMIL3, CEP15, CCDC124, TMEM259, PIEZO1, GSTM4, IRF4, LIME1, FGF14, KRT72, ATP6V1G2, CELF6, GPR160, MAF1, HSPA1A, INO80B, SPATS2L, GPX4, TTC9, H1-4, NDUFB7, ZC3H3, CHMP6, STAP1, MACC1, S100B, CDYL2, GPS1, H2BC12, HDAC10, SBF1, HLA-DQA1, TIMM13, TNFRSF11A, PPDPF, TCEAL4, POMC, KLRC3, GSTM1, KIF13A, TYMP, CIB1, LRRC43, PHRF1, EXPH5, GSDMD, ANAPC2, YIPF2, DCUN1D3, METRN, C1S, PPAN, FUOM, TNFRSF10A, ZNF584, TRAF7, IFT56, B3GNT7, CACNA2D4, PRRG2, REXO1, CORO1A, COPE, ACBD4, GSN, SLC18B1, PCDH1, PTK2, VILL, SCIMP, S100A9, ZFPM1, CLCN7, CSGALNACT1, WDR18, NEIL1, RASGRF2, GTPBP6, MAD2L2, ATP5F1D, PET117, LRMDA, NCAPG2, TMEM102, ADAM28, LST1, AMDHD2, EIF3G, ZFR2, TMEM160, SCAND1, MAML3, TNFRSF9, MIX23, ARHGEF1, ZNF500, NTHL1, MEAK7, LDB2, ZNF532, ATAD3B, HBA1, ST8SIA1, CLDN7, FAT4, PSMC3IP, ADAP1, UBXN11, ZNF616, ST6GALNAC4, IRGM, NUDT8, LIMD2, CTBP1, CCL3L1, GZMK, FRAT1, RPL28, C21orf58, NHERF2, TBL3, POLR2E, KYNU, SEPTIN1, RGS17, CCDC85B, NICOL1, GALK1, MYRF, DUSP5, XCL1, SIPA1, ANTKMT, R3HCC1, KCNK12, GATD3, FAM174C, ZBED3, MYO1E, DNAJC4, PLS1, MAFK, GLI4, CCDC86, PCK2, KDSR, NBEAL2, EPHB6, FXYD7, CFD, REX1BD, MEIS1, ANGPTL6, GPR82, HOXB3, MFSD12, FAHD2B, INTS1, PPM1F, SOX4, CLECL1, CSNK1G2, TESC, DDRGK1, MGAM, MEF2B, KLF13, SPNS1, ARRDC1, KCTD17, GPR137, AGAP9, MVB12A, BCO2, MED16, CENPB, GADD45G, RBMS2, PPP1R9A, SPSB2, CIMAP1B, CD3D, NCF4, CTRL, MIB2, MIF, DNAI3, EVA1B, CTU2, TMUB1, TMEM191B, TTC28, RNF126, NREP, PGGHG, BAIAP2, NR3C2, TRABD, RPL18, TTC24, ERICH3, LGALS9C, ALKBH6, DHX37, MGST2, IL7, UST, MATK, MRPL23, THAP7, NDUFA11, SLC35F1, STRBP, ZNF764, ZNF524, MPG, SELENOM, SMCO4, XRCC3, LYZ, APBA3, SLC16A3, FAH, LARGE1, TNFRSF4, CDK5R1, P2RY11, H2BC9, ADCK5, CATSPERB, MAD1L1, CD93, SPSB3, ZNF696, LGALS3, METTL26, SPTLC3, LRCH4, ERF, UBXN6, DTX2, TEDC1, MAP1S, METRNL, ZNF689, TMOD2, H2AC21, LENG1, PTPRM, KDM6B, ZNF442, DBP, FAR2, IL18, CCNJL, PRICKLE3, MLST8, CCDC57, FBXL8, TBC1D16, NME3, GPR183, MZT2A, ARL6IP4, EFHD2, KATNAL2, MCF2L2, MMP23B, RNF217, DUS3L, GBP7, TMSB4Y, AIP, SCRN1, ZNF844, LTBP3, ABTB2, SPAG4, IL32
Column: trd-2026-0085-Supplementary-Table-S1.xlsx-NK_cells-gene

Genes (642): USP18, TMEM160, TPGS1, TESC, MIB2, PGLS, PDGFB, FBXO6, NEFL, CEBPD, WNT10A, FXYD7, ATAD3B, GLI4, NUDT8, H2AC15, SH3GLB2, C21orf58, SLC25A1, GTPBP6, LIME1, LENG1, DPP7, CD109, POLR3G, GREM2, POLA2, FBXL13, TMIE, GDPD5, LAMP3, SLC24A1, CST7, PDE1B, ZNF771, ALKBH6, GFUS, HHAT, TASL, NOC4L, CCR8, ZNF850, H2AC20, OGFOD3, IFI30, CNIH3, DGKZ, LRSAM1, ZNHIT2, CD300A, SGSH, MAFF, PLCB1, ABTB2, ZNF492, WDR18, SCAMP4, RMI2, H2BC18, TNFRSF18, SPRY1, EDARADD, SIAE, PFKL, AHCY, CAMTA2, MTUS1, NCALD, DGAT1, MCRIP1, LRP6, PEAK1, RPL18A, FXYD1, ZFY, MS4A6A, DSEL, CCDC171, ISYNA1, ATP23, PARP10, POLD2, WRAP53, TNIP3, IQCK, CRIP2, RELL2, PPDPF, LAPTM4B, GPR156, RPP14, LRRC63, PRR5, MAF1, RTL6, FBXL6, EHBP1L1, TYROBP, DGKQ, BAD, SMIM3, CST3, HBB, ACSS1, DUSP4, RBM38, GATD3, ASL, SIPA1, MCOLN1, CXCL13, ENTPD1, MVB12B, CACNB1, ARL6IP4, POLR2I, ST6GALNAC6, NME3, TMEM250, UBAP1L, IFIT1, NT5C, IGFLR1, IFT81, PPFIBP2, PDE7B, GADD45G, ISG15, TMEM259, TESK1, DLGAP3, MAP1LC3A, PARD3B, PTPN13, ACBD4, ARSA, ADD2, NOMO1, LYZ, ARRDC1, ABI3, MCRIP2, EDAR, SOCS3, FUOM, ARRDC4, C11orf98, SLC25A20, NR1D1, TMEM106A, PCSK5, SPTSSA, RBBP8, SPON1, SLC22A17, PLEC, ST8SIA6, SRD5A1, BATF, IZUMO4, CDC34, ASPSCR1, RHOU, DDX3Y, HSD17B14, HMGB3, CENPL, ATP8B1, ZBTB45, C14orf132, LYSMD4, RGS3, TAF6L, NPTXR, USP9Y, RHPN1, JOSD2, SULT1B1, P2RX7, DNAJC4, ACVR2B, IGFBP4, TBC1D8B, C20orf96, SNN, ZNF485, GTF2H4, BIN1, CNN3, LLGL1, GALK1, PET117, EPGN, SPNS3, SELP, ATXN7L2, MTLN, CYBA, TYMP, LRRC7, S100A9, SIRAL2, ZNF816, RCE1, MLST8, EVA1B, EIF3G, H3C6, EML3, CCDC122, VAV3, HAGHL, MZT2A, NCF2, RPS10-NUDT3, COPE, TMEM121, USP51, ARHGAP11A, DNAJC6, SHF, FAM194C, POLR2E, ULK1, CCDC124, GLS2, H2AC12, CCDC85B, TEDC1, SDK2, MIF, EMP1, SGTA, FUT7, TIGD2, RNASE6, SETD9, DENND6B, ATP13A1, FMO5, RDH13, UBE2E2, MXD4, RPL28, IGFL2, MGLL, MAD2L2, KLKB1, C1orf35, AIP, DBP, CPA5, TBC1D16, DMWD, SUSD4, TPM2, TTC38, OSBPL1A, NRCAM, FKBP8, LAIR2, ZNF865, MAP3K8, HDGFL3, CCSER1, RPL18, SNX8, TAF4B, CD7, RABAC1, ZNF408, CLECL1, FBXW5, SLC35F6, POLRMT, GZMM, ELL, ST3GAL4, LTBP3, REPS2, TYK2, PPP1CA, CRYBG3, TMEM185B, TRIO, TLR3, SERPINA1, CORO1B, NCF1, SLC75A1, H2AC7, DTHD1, MTHFD1L, ST6GALNAC3, A1BG, ARHGEF10, PPM1L, UTY, SYNM, DPH2, NICN1, UTS2, AEBP1, H2AC21, IRGQ, PERP, FAM219A, ZNF527, PLAAT2, AMPD2, ITPRIPL1, PRKG1, FZD3, ALKBH7, MBOAT7, ALS2CL, SMAD1, SLC19A1, LRATD2, EDA, IER3, GZMA, IL2, H2BC21, CAPS, DTX2, MCC, HMGXB3, PLOD3, SIGIRR, C10orf95, PDZD2, NOG, ZNF620, XYLB, AFF3, CCDC61, DNAAF11, GCNT1, TNFRSF4, PINK1, PPP6R1, MACROD1, JUNB, D2HGDH, NPDC1, SLC31A2, CCL5, ZNF584, SMN1, FANK1, HS6ST1, AKT1, CENPB, CABP4, P2RY14, MYO16, MVD, SYNPO2, IER5L, KLF13, PGAP6, PECAM1, H2BC9, FCN1, HSPA1B, ATP5F1D, RNF166, REXO1, GPR18, CTU1, FCER1G, DDRGK1, RASSF6, H2BC5, YIF1A, CDV3, INTS1, TMEM102, IL21, ZNF747, CTSH, ZFPM1, GPX4, EFHD2, P2RY11, H4C6, FZR1, SLC6A16, MVB12A, CLU, BBLN, LSS, CHD1L, SLC16A3, ENGASE, SPESP1, FHIT, SLC26A3, CHPT1, ACKR4, PTMS, TMEM178B, LSM7, ZNF284, SLC39A3, CD14, FLNA, CDHR2, FBXL8, SPATC1L, PSAT1, AMDHD2, PAOX, KCTD17, KCNQ5, TMEM140, MRPL28, TFPT, PIEZO1, DDX51, CSNK1G2, C1GALT1C1, XAB2, SLC7A8, SPSB2, APBB2, REX1BD, SLC25A22, MCOLN3, SLC27A2, DSC1, TRABD, TP53I13, CFAP410, CPTP, CFAP418, H1-10, NEK11, CPM, CBX4, LIPC, MSTO1, PCSK1N, DYNC2I2, LPCAT1, CEP112, HERC5, HDAC10, NRARP, NRG4, ZNF823, ZBED3, ALOX5, MAP2K2, UBXN11, ZNF69, FAAP100, ABHD17A, DAG1, MZT2B, POMC, ANTKMT, TMEM185A, UPK2, SORBS3, TBX21, NAV2, CDKN1A, TFEB, ZGPAT, DPM3, DDA1, CIB1, NAV1, NICOL1, TLNRD1, TRAPPC5, PHLDA1, NCAPH2, ZNF512B, FXYD2, SPSB3, COL6A2, NEBL, LTBP4, DACT1, THAP7, PFAS, BCL7A, SWAP70, MME, PPP1R2C, C12orf57, E4F1, HCST, GALNS, PNPLA2, ARL2, RPS4Y1, S100A8, PDE8B, STARD10, NDUFB7, IDUA, TMEM191B, ADCK5, NME1, METRN, DPM2, HAVCR2, NDUFA11, NKG7, PHEX, SCAND1, DNAJC18, MAP2K7, VARS2, SECTM1, CCDC9, PRG4, SYCP2, CIB2, MICALL1, EXO5, GUK1, ABO, TMEM8B, GNG4, GCHFR, PKN1, IGHMBP2, PDCD2L, R3HCC1, SNTG2, H3C12, KDM5D, TGFB1, AFG2B, NTHL1, MAP3K7CL, AGPAT2, AGAP4, QPCTL, FERMT3, RNF126, RPS6KB2, FAAP20, MRPS34, LRCH4, LTC4S, SYT5, PEMT, KCNK12, TMEM238, MYG1, PHPT1, GMPPB, ZC3H10, ZDHHC23, RHBDF2, ZNF230, GSDMD, TSSC4, CARMIL2, MIIP, GRIK1, TSPAN17, NAPRT, MRPL23, ZNF415, IL32, TBC1D17, CD81, SEPTIN1, CD151, CD8A, RHBDD3, SESTD1, H3C4, METTL26, RPUSD2, MED20, MED16, ADAM23, ZNF616, HYLS1, SEMA4B, COMTD1, TCEAL3, IFITM1, YIF1B, BSG, ACCS, ABCA7, EMP3, PITPNM1, SIVA1, MAD1L1, LIMD2, SH3D19, PRELID2, CH25H, RSAD2, BTG2, MPG, SBF1, GPS1, EIF1AY, SLX9, MICOS13, POLR2J, YBEY, H1-4, SDK1, MRPL12, PLEKHH2, GUCA1B, GNLY, HLA-DQA1, FBXL2, MS4A1, PRR7, APOBEC3F, SYCE1L, PIAS4, NFKBIE, NDUFS7, CENPM, CHMP6, STK11IP, ZSWIM9, TLR6, GPM6B, ZNF17, PADI4, S100A12, WWC2, DNA2, TMUB1, ALG12, MYO1B
Column: trd-2026-0085-Supplementary-Table-S1.xlsx-Tcm-Naive_CD4_T_cells-gene

Paper: PMC13646834 (part 3 of 4)
